Paper: PMC8670357
Gene lists read by software from the paper's tables and supplementary files (Rummagene). Names were converted to human gene symbols, whatever the organism studied; row order is not kept.

Column: acd-33-e103.nxml--Gene
Caption: were performed in triplicate. The sequences of the primer pairs are shown in Table **1**  PCR primersCXCL1CXCL2CXCL3CXCL4CXCL5CXCL6CXCL7CXCL8CXCL9CXCL10CXCL11CXCL12CXCL13CXCL14E-cadN-cadVimentinMMP9CD44p63GAPDH
Genes (17): CD44 CXCL1 CXCL10 CXCL11 CXCL12 CXCL13 CXCL14 CXCL2 CXCL3 CXCL5 CXCL6 CXCL8 CXCL9 GAPDH MMP9 PF4 PPBP
